Paper: PMC3329969
Source: Rummagene, which extracts columns of genes from supplementary tables. Genes are given as human symbols even where the study used another organism, and not in the table's order.

Column: v1.xml-Table_12-Locationof_SNP_1
Genes (32): ABCA7 ARPP21 ARSB BIN1 CADPS2 CALHM1 CAND1 CD2AP CD33 CDH8 CLU CNTN5 CR1 CSMD2 CYP19A1 EFNA5 EPC2 EPHA4 HFE MAGI2 MICU2 MS4A4A NCAM2 NXPH1 PICALM PPP3CA PPP3R1 PRUNE2 TF TOMM40 TP63 ZNF292
